Source: Rummagene, which extracts columns of genes from supplementary tables. Genes are given as human symbols even where the study used another organism, and not in the table's order.

Genes (13): IL22, SLC22A12, IL11, IL17A, IL2, IL10, GAPDH, TNF, ABCG2, IL6, IL12B, IFNG, IL1B
Column: mmc2.xlsx-Table_S13-Unnamed_1

Paper: PMC11930757
